Paper: PMC10524683
Source: Rummagene, which extracts columns of genes from supplementary tables. Genes are given as human symbols even where the study used another organism, and not in the table's order.

Column: v319.xml-Table_2-Gene
Genes (9): PRDM16 RBFOX1 PTPN22 ERBB3 SH2B3 IKZF4 CLEC16A COBL INS
